Paper: PMC6613411
Source: Rummagene, which extracts columns of genes from supplementary tables. Genes are given as human symbols even where the study used another organism, and not in the table's order.

Column: AIAN-22-267.nxml--Gene
Caption: sequences are very useful for the diagnosis and to differentiate between various NBIA syndromes[55] [**Table 4**]  Imaging features in NBIAPANK2PLA2G6Ferritin light chainC19orf12WDR45COASYCeruloplasminFatty acid 2 hydroxylaseATP13A2DCAF17/c2orf37SCP2GTPBP2
Genes (9): ATP13A2 COASY CP FA2H FTL IPPK PANK2 PLA2G6 WDR45

Column: AIAN-22-267.nxml--Genetic_mutation
Genes (8): ATP13A2 C19orf12 COASY GTPBP2 PANK2 PLA2G6 SCP2 WDR45
